Gene lists read by software from the paper's tables and supplementary files (Rummagene). Names were converted to human gene symbols, whatever the organism studied; row order is not kept.

Genes (19): FAU, HTR1E, PSMD1, RPS13, RPS15, RPS16, RPS17, RPS18, RPS19, RPS20, RPS21, RPS23, RPS24, RPS25, RPS26, RPS27, RPS28, RPS29, RPS5
Column: NP2018-4610592.nxml--Subject
Caption: mean HA experience was 2.7 years (range: 0.5–9.0 years). Demographic information is shown in **Table 1**  CI subject demographic informationS1S2S3S4S5S6S7S8S9S10S11S12S13S14S15S16S17S18S19S20S21S22S23S24S25S26S27S28S29S30S31S32S33S34S35AVESE

Paper: PMC5925034
